Paper: PMC9241446 (part 16 of 50)
Source: Rummagene, which extracts columns of genes from supplementary tables. Genes are given as human symbols even where the study used another organism, and not in the table's order.

Column: DataSheet_1.xlsx-Supplementary_file_1-Unnamed_32
Caption: R-packages limma (28) and clusterProfiler (29) respectively. The gene set libraries for GSEA ( **Supplementary File 1**)  Gene set library for GSEA  Click here for additional data file
Genes (1304): CDK5RAP2, SAA1, MCCC2, STN1, ST8SIA4, H4C12, SERPINF1, PTK2, CASP9, EDEM2, TRPM2, UGP2, PYCARD, CDC23, PDZK1, KMT5C, SEC14L2, TRMT112, BMP10, CASP1, SHH, SH3BP5L, HES1, FOXO4, IL33, RAB40AL, EPS8, ADCY8, KLK2, GCNT2, HBB, ANKRD50, THTPA, PDE8A, AVPR1A, NKX2-6, PLN, GABRA2, JADE1, SNTA1, NKAIN3, FAF1, APOH, ADPGK, PIF1, LMOD3, THOC2, GATA6, AVPR1B, NUP205, DHX32, PNPO, REG1B, EP300, NUP85, TWF1, ADRA1A, DAG1, FLT3LG, LCMT1, APOE, CAPN2, PPP6R1, CDH3, PLK4, MRM1, BTK, RPL11, MAP2K1, CDC26, VPS54, CCND3, UBE2D1, MEP1A, PLA2G1B, H2AX, LPAR1, TRPM4, CREB3, CYP26B1, BCL2L13, RPS4Y2, PSMD3, PAK6, SPDEF, APBB1, SOX17, CCNH, NUMA1, GDF6, TOR1AIP2, ANLN, PXK, POM121, KCNMA1, ATP5F1D, BLNK, RELN, EGLN1, BAG6, HES5, E2F4, PDZD11, ZNF268, WDR1, BRCC3, GRIN2A, SLC38A5, PRKCB, ECT2, RBM4B, PIAS4, APOBEC3H, QRSL1, PALM3, PSMD5, GNG4, CREB3L1, PSMB11, PLCG1, PDGFB, NSF, PON3, CTSK, SLA, BLM, HADHA, EIF3M, TIFAB, USP10, RAB40B, MRPL2, XRCC1, IL12RB1, LDLR, SLITRK1, SLC22A16, ARFIP1, ABHD6, TEKT2, NRIP1, NEK2, CSF1, SLC2A5, ABHD3, SCAMP5, GDF9, PDPK1, PPFIBP1, GCLC, FUNDC1, RAB1B, PRKCH, DTNB, RBBP4, EIF1, LZTS3, ANGPTL8, TSEN54, DOLK, PPP3CC, RPL12, MZB1, HMGN5, PRKCZ, DLL1, MLC1, PPIP5K1, CHST11, CREB3L2, EDARADD, RRS1, COX15, DGKH, FOXO1, SEMA3A, PIP4K2C, PTK7, CDC14B, GALNT12, PLOD2, FZD2, ME2, IGF2, PTCHD3, EGR1, WNT4, ARHGEF18, CLN5, RILP, PDCD10, KIF5A, AGFG2, INHBB, STX10, BRIP1, BMP5, AGR2, PDPN, FUT8, PLTP, NR1H2, UBQLN1, EHMT2, KDR, SPPL3, ENPP1, SRSF7, RGS14, SH3KBP1, CSDE1, IFNL2, ZNF207, EIF4A1, ADCY6, LRRC4, MAPKAP1, CPLX3, HSPB2, GPC6, ABCA2, GPSM1, PRIMPOL, HMMR, HNRNPU, CTSD, PKMYT1, C1QTNF4, AURKA, DOK5, CCT3, PTBP1, TNFRSF10A, ZDHHC19, ZBTB7A, MOV10, CSE1L, ATP5F1E, GPR155, PRKCG, CNOT12, SCN3B, CASP3, AGPAT2, CYP4F12, MSX1, LGALS3, IFT172, MT2A, FGF13, UGT2A3, CREB3L4, SRSF1, SNCA, IL6R, ATP1A3, NXF1, EXOSC7, SERPINA1, ATP6AP2, HCN4, LLPH, POLD2, CKB, FHL1, HTD2, FA2H, PDCD4, DVL2, DDX60, SDC2, FITM2, SKOR2, IGF2BP3, RAMP3, RAB26, HES6, VTN, GRK5, FRAT1, FIS1, RDH12, PSMB10, N4BP1, NEUROD1, KIF13A, PRKAR2A, TPR, THEM4, NLRP2, KIF2C, PSMD4, SNX33, NOTCH1, TESK1, LRRTM4, ZNF205, INPPL1, RANBP1, TWF2, CAPN3, SCN7A, SHC1, PNP, CDH5, FGF12, KLRK1, IL4I1, PACSIN2, FMN2, E2F1, HCK, RAB23, MAEL, GNG2, NFE2, BCL9L, CIITA, MANBA, ELANE, SOST, WASL, PDCD11, HTR2C, NDUFB11, PRAP1, ATP6V1H, NUP88, MRPL28, FGF9, PPEF1, PGAM2, SLK, GFUS, CHMP5, SLC25A4, AGAP2, TNFSF4, ATP6V1C1, NDUFB7, GNPAT, MLST8, YY1, GSK3B, STX11, MAGOH, RNF7, E2F7, HPGD, PRKAG1, CWC27, SIN3A, TBC1D14, WWTR1, OSBPL7, FZR1, BCLAF1, SIRPA, GBA1, MTR, NDUFA13, STXBP5L, DDR1, AGPAT1, CEL, RAB1A, FANCA, PSMD1, MCL1, FZD1, DUSP10, RBBP8, SLIT2, RPL18, OR9I1, SLC9A1, SNX1, TAF4, SLC11A1, VTI1A, PITPNM1, SHC2, GNG5, SH3BP1, RPL36AL, HSPA1B, ROCK1, PCK1, PROS1, TTC21A, RXRG, DUSP11, ENKUR, CDCA5, WWP2, LSM11, STIL, XRCC3, USP37, TEAD3, WNK4, ATP7A, TAF1L, E2F2, CPNE1, MIS18BP1, MTERF3, KIR2DS3, NOCT, C5, USP2, ADIPOQ, GPC1, SEH1L, CETP, GBF1, CHEK2, THBS1, EDNRA, AQP1, SEMG1, FRY, NKIRAS2, ZIC1, OCSTAMP, DLL4, TENT4A, FGF2, GALR2, CHCHD6, PALMD, VPS18, RIMS2, TSPYL5, MUC2, HOXA11, RSF1, AGER, SGPP2, CALCRL, ATRX, CCN1, CCL5, MAP2K7, PC, MUC1, SCN1B, SNRPD2, SESN3, CEBPG, CCDC88B, ACAN, METTL16, ST8SIA2, SOCS1, ACAA1, NR1I2, IRAK2, LDLRAP1, OMD, POPDC1, SLC19A1, CD36, SCX, BMAL1, GRM6, RIPK2, PIK3R2, PPARA, BCL2L10, FBN1, CLASP1, NOG, QPRT, RPS2, NPC1L1, SIRPB1, F11R, SOCS3, PRKCI, RGS16, SSR2, RNF19A, MDN1, GLT6D1, GPLD1, C2CD4B, KIT, PAK2, MAOA, PLXND1, PKD2, PRKCE, THPO, SH2B2, STAT6, GPER1, HLA-B, BORCS6, CELF1, XRCC6, TMEM120B, PF4V1, SMYD2, PPP1R35, TFG, CASP12, TIMP3, RPS5, MAP1LC3C, ALOX5, ACSM6, HTR2B, PPARGC1A, BORCS8, ZNF703, SPARCL1, PCSK6, SESN1, OGFOD1, NSMCE2, YARS2, HSP90B1, NOS1, IL1RAP, ALOXE3, ACKR3, GRK2, PLCB4, SAMD14, ALB, PAK5, NR4A1, HACD3, ARL6IP5, PHACTR4, MT1HL1, CMTR1, ADCY2, BRCA1, ERBB4, CYP17A1, NLRP1, LY6H, NUP160, EGFR, ACTG1, BCR, TRPC7, CDC73, STX3, BHMT2, CHMP1A, SLN, NPPA, AIP, VTI1B, ITGB7, NUP35, RACGAP1, AP2S1, IDH1, LAMP2, CXADR, COL12A1, ACOT13, NEUROD2, HOXA5, GCDH, CTNND2, GRIN2B, RND2, HLA-E, RCHY1, MUSK, VCX2, TAS2R46, RAB25, CLASP2, EZR, MICAL1, THOP1, PGM5, CX3CL1, PSMD9, BTRC, SYS1, HEY2, ADCY1, TNF, SLC1A3, CREBBP, STAT5B, PGM2, FLRT1, AKT3, STX12, ACHE, HSP90AB1, IFITM1, INSR, ABL1, TRMT61A, SMAD3, MYD88, NFU1, FGF1, PER3, ATF3, ITIH3, CEP57, GPC3, GLS2, GSTT2, CCNL2, VPS51, LEO1, PEG10, CAPN1, NFKB1, CXCL17, FADD, ICE1, PRIM1, PPP1R7, TP53, PLD2, UGT1A10, CH25H, SURF4, NR1D2, HOXA10, NLRP9, ENTR1, CHORDC1, CASK, BNIP1, AGMAT, NDEL1, EHD4, SORT1, SLC1A1, PSMB7, RAPGEF3, TFAP2A, ANO6, C4BPA, RBBP7, ZNF391, STK24, PTGER4, ABHD16A, FLRT3, DRD4, SUMO3, ADCY7, DDRGK1, THG1L, SH3PXD2B, SLC4A2, AKAP6, TNFRSF18, GRWD1, TRAF3, FIGNL2, IRS2, SOX18, SLC44A1, ARFIP2, OPRD1, HMOX1, ALG1L2, ACACB, GGT1, STK39, HAVCR2, CHAC1, CSRP3, PLAU, SFRP1, ABCA4, FRZB, HMGB2, PMAIP1, SPN, SOCS2, CARF, MYOC, PODXL, GRID2, IRAK3, FGF23, POLR2G, NOB1, USP33, TOR1AIP1, CBR3, SPAST, FBXL7, MEN1, POTEJ, PGA4, GDF1, TRAPPC2, ATG3, RAB11A, FLNC, SSH2, MYOM3, ZNF304, ST3GAL5, ENPP3, ARHGEF11, SRSF2, ASCL1, MEF2A, IFNL1, KCNMB2, SCP2, HOXA7, ATXN2, TCF21, DMP1, RBM4, UMOD, FASTKD3, CCND2, CD3G, CSNK1D, DNAAF11, NLRP5, PDE4D, SLC2A2, ERBB2, GPR78, CD3E, CD6, KDM1A, MYH8, MIA3, GFM2, GATA2, ST3GAL1, RPS3, CDC14A, SH3BP4, RNF8, S100A12, SMAD4, HNMT, TNN, PIK3CG, IKZF4, FZD10, PCBP2, VDAC1, EPHB2, STX18, NREP, PAK1, MTHFD1L, DUSP15, TUT7, SLC35D2, POM121C, COX8C, ARPC5L, PSMD7, LBP, MBP, TRPC1, UHRF2, ATP6AP1, NEDD4L, TEKT4, CHST13, TIMM10, MAP2K2, AICDA, B3GALT2, UIMC1, CYB5R4, FANCB, PIK3C2G, DHX33, NR0B1, GNG7, ICOSLG, CASP4, GDF7, PABPN1, COX6A2, MAP6, TENM1, EXOSC6, STRA6, POLR2E, PLA2G4F, ELOA2, FXR2, RAB3IP, IFT38, NLRC3, CLDN1, CSNK2B, GPNMB, ACSF3, ZC3H12A, COL11A1, UPK3A, CSF2, AQP5, ARHGAP12, MICAL2, PMVK, IL6ST, AKT2, RBM15B, ISG15, NUP155, LRRC17, MAP2K5, FBXO5, ST3GAL4, SLC25A1, PRKX, C1QBP, DDX3X, GALNT11, PROK2, AKAP5, POLR2H, RPS27A, KALRN, AKAP9, PPM1F, ZMAT3, AMOT, MAPK3, STX4, TSG101, CAPNS1, ANK2, DLST, SUDS3, LCAT, WDR62, SLC40A1, MAPK1, PIP4K2B, HAS3, RSU1, ARF1, CDKN2D, IFNG, RAD54B, RIPK1, SIAH2, ERBB3, LDB1, SETMAR, VASP, CDH7, ACSBG2, DACT1, ABO, CPT2, KMT2B, FGD1, ALKBH2, HK3, PEX26, APP, ERLIN2, TNNI1, CDKN2A, ERCC3, PRKCA, LACTB, RPA2, FYB1, PPP1R11, ALOX12B, PLEKHJ1, CBL, INPP5K, SLC38A7, SGMS1, STX7, CYB5R3, BBC3, SNU13, CHST14, CTSG, C4BPB, AKT1, EEF1B2, CRKL, BPNT1, XRCC5, MBD4, PAM16, HK1, HIBCH, MYB, MICB, SIX3, PRKN, OSBPL3, NGFR, GDF2, RASIP1, TIMM13, RNF31, ROBO1, EXOSC9, HMHB1, SOX8, HSD17B4, SYT15, FABP7, BICD2, SLC16A4, CLDN2, BAZ1B, GATA1, SLC6A3, PMPCB, BMPR2, RNF4, MLKL, MITD1, METRNL, TAF5L, MRNIP, CARNS1, CHST2, HEPH, EVPL, CHP2, ALAS2, MBD1, RXRA, ACTB, S100A10, BBS4, SMYD1, CTLA4, IL3RA, RACK1, TRERF1, GRM3, EXOSC4, ADCY3, LAMC1, SDC4, TIMM50, UBE2D2, VAMP7, SCD5, CXCL2, VPS16, ZMIZ1, PRKCD, UCK1, MASTL, PENK, SPG7, MYH14, XPO5, EDEM1, PDE2A, TNFSF11, DRD1, ACSS2, CLU, PDE4B, APOB, CPEB3, STRN, EPB41L3, ADAP1, PARD6B, ARAF, CD8B, MOGAT2, AZIN1, SART1, PPARGC1B, GLI2, LRP6, PABPC4, NEU1, CYP51A1, IFI30, HAO1, SPRED2, BACH2, DIRAS2, PAQR9, PARN, PRKAA1, PINX1, PHB1, HEYL, NDUFB6, CA2, KIF25, VIPR1, ICAM1, IFI16, MXI1, ATP5MC1, ABCA1, C3, NSDHL, UNC119, BAIAP2L2, TMOD2, LARP1, KIF1B, SELENOI, UBB, CRHBP, OPA1, PRKD1, MVB12A, FBXO40, CUL7, SERPINB3, ZFP36L2, SAMD15, CDH1, FCER1G, GHR, EPCAM, NTF4, KNDC1, IER2, SMAD2, ADAM10, RIT2, ZDHHC3, IFIH1, TKFC, ATRAID, RRBP1, MRPL38, SPRR2D, MTMR3, CNGA1, IL17RB, PDE12, PREX2, DMBT1, TNNC1, SETD2, GRIK1, RPL27, KCNE1, GBP1, IFNL3, LGALS9, HSPG2, ULBP2, CHMP1B, ACVRL1, GPR65, LRP1, TUBG1, TNFRSF4, STATH, PLIN1, LMAN2, DSP, RAB3A, LGALS1, C2, GCN1, TLR6, GDNF, GRIA2, DDR2, ADH5, FZD3, E2F8, PLCE1, HYAL1, CDKN1A, LRP4, ATF2, NDUFAF1, SDR16C5, KATNB1, ATP6V0A4, UFL1, ADM, AKR1D1, TREM2, NRARP, OSBPL8, CACNG2, SRCIN1, SLC4A1, STRN3, CBLB, RECQL4, NCKAP1L, IL12B, CIB1, NYAP1, EXOSC10, CORO1C, GPC5, ITPR1, SNX3, GBGT1, VPS4A, DAXX, YWHAH, DCUN1D3, CCL7, ALOX15B, GABRR3, HRG, SLC6A8, FUT5, ADAMTS9, METTL1, NKX2-1, GUK1, TONSL, SLIT3, PBLD, LAPTM4B, H1-0, LRRK2, RALB, BATF3, MGAT4A, SCFD1, TFPI, TPPP, CXCL14, WDR45, UGGT2, NOD1, FZD7, SLCO1B1, INS, RNF5, FASTKD4, CENPC, LRP5, SLC39A5, SERPING1, CLIC4, PARK7, RAC1, FRAT2, CFB, TTBK2, LEF1, PSMD6, TLR7, BNC1, OR7D4, FKBP14, PIGW, SHMT1, PLA2G4B, RPRD1B, TIPE2, CCT7, PLA2G4E, EPHX2, TUBB1, SLC6A17, ASIC3, UBE2D3, ADORA1, ANKRD1, POLR2F, ALK, BBS7, TRDMT1, GADD45A, GDF3, NDRG1, COG4, RANBP3, PTPRJ, CPZ, FCRL3, USP51, NPHP3, UTS2R, MCOLN1, SVBP, PLEKHA7, CD80, CACNB3, SLC7A14, ROCK2, CSRP1, PPP3CA, HSPB8, NDUFB2, SMG9, PTPRM, BMPER, HLCS, SCN5A, LGI1, SLC6A12, HJURP, STAT1, CYBA, TMEM141, CHAC2, PMM1, IKBKE, CHEK1, TESMIN, EME1, ACTC1, RAN, CDCA8, TOP2A, PSMD8, OTUD5, DRD2, SLC38A2, BAK1, TBX21, EIF2S1, ACVR1B, RPL14, PLEKHH1, FGF20, PLD4, ATP1A2, ECSCR, MAP3K5, MAGEA2, BCAT1, TBC1D9, RBPJ, NTNG1, BCL2L11, TMEM67, CLEC3B, ABL2, LMOD1, CUL3, CARS1, XPA, BMP2, SMC4, CXCL5, NPAS2, ARHGEF2, CCNL1, NOD2, PQBP1, PKNOX1, ATP6V1B1, NDFIP1, POLE, AURKC, CCR7, TNFAIP3, PTK2B, OAZ2, DOT1L, MAP1LC3A, SLCO2B1, CACNG5, WBP4, XBP1, PITX2, PSKH2, KIF3A, NTN1, GRAP2, NRAS, ORC1, LARGE1, OPHN1, TEKT1, SPTSSA, PCTP, GNG8, ITGA7, EPHA4, BMI1, PEX11G, CITED1, CPLANE2, RPL17, SDCBP, CALML4, AURKB, BORA

Column: DataSheet_1.xlsx-Supplementary_file_1-Unnamed_33
Caption: R-packages limma (28) and clusterProfiler (29) respectively. The gene set libraries for GSEA ( **Supplementary File 1**)  Gene set library for GSEA  Click here for additional data file
Genes (1291): APOE, RNF115, DPP6, SDC1, ZIC2, PRNP, CPM, PRKCA, TM7SF2, OSBPL8, EPS15, ADGRA2, CBR4, SOX17, HIF1AN, FLT3LG, PCSK4, WASHC1, AGPAT3, XRCC6, CEPT1, PRKAG2, TIMM8B, SPOCK1, GMDS, CNKSR3, VCX2, OIP5, CYP51A1, PSMD7, TOMM20, S100A9, B4GALNT2, H2AX, SOCS2, CLTCL1, DLL4, HSP90B1, UBE2J1, DCN, CCDC136, SELENOK, WNT2B, GDF6, IFNL2, MARVELD2, LOXL2, ATP6V1H, ATP6V1B1, PPP1R2B, POLE, TSPAN5, SYK, GLI2, PPARD, SMARCAD1, PSMD2, AAAS, BGN, SASH3, EXOSC4, GSTT2B, KNG1, ASCL2, ETF1, NCKAP1L, U2AF2, ZMAT4, SPRR2E, STXBP2, SOCS1, NT5C, DLL1, CENPC, UHMK1, PCSK6, PRKACB, CUX1, DDRGK1, SNX12, PKD2L1, MYO18A, EFEMP1, ST3GAL6, RBM8A, TNN, HMGB2, PIF1, SRGAP2, BMS1, INTS3, NUP153, RIPOR1, PYCARD, PROX1, CHST11, DYNC1I1, GRB2, ITGA6, ME1, GHR, PLA2G4B, CHST8, CTR9, MAGOH, CRLF3, TENT4B, RPS4Y1, LALBA, LCAT, KDR, GABRB1, HOXA9, PLK1, THBS1, HES5, ADAR, SNX25, NPM1, RPS2, MIF, CAPNS1, CCL19, LOXL3, SOX18, SLCO1A2, EPHB2, FMR1, CRHBP, CFL1, TONSL, PDPN, CRYAB, FLI1, PLD1, RAB1A, SFN, HLCS, GBA2, CCN2, PLK2, HFE, NDUFAB1, PAOX, POLD3, HACD3, RNF6, CHEK2, GPM6B, CD34, SESN1, MTA1, GATA3, DGKQ, CLPTM1, DAG1, MAPK1, ERAP1, S1PR4, DCC, NDUFAF2, SCN3B, FANCC, VTN, MRPL35, FXR1, TBK1, MRPL4, APOC3, ASIC1, LEFTY2, SEC61A1, RXRA, HCRT, PSMD1, CPNE3, CMTR1, NTN1, GBF1, APH1B, RPS16, CHIA, UPK3A, PAK2, CHUK, CASK, GPS2, HSPB1, ADRA2C, NTN3, RITA1, DAB2IP, CPNE1, HIBCH, CACNG2, PMVK, RBM14, GALNT11, HNRNPA1, GRAP2, SP100, SLC4A3, TXK, NUP62, TRPC1, ZFYVE9, CCND1, AKR1C1, TRADD, SLC5A5, ERCC8, LBP, ATP6V0A4, EGR3, PLA2G4F, ADPRHL1, UXT, SPOCK2, PDXP, CDKN2A, C4BPA, NPC1L1, KIF5C, PRDX3, DDX60, RPL12, ACTB, SALL1, GSK3A, AGPAT2, CREB3L4, GHSR, RPS5, MFN2, RAB29, TARS3, ICAM4, NTF4, BPGM, CAMK2A, CPLX2, C2CD4C, TNRC6C, ARPP19, SREBF1, PIK3R4, MLYCD, CPOX, HMGB1, SEH1L, ZFYVE27, HLA-G, NCAM2, SSPN, RACGAP1, SREBF2, SNX3, NRN1, PUM1, ZNF703, NELFE, CDC26, ADORA3, HSPG2, TESPA1, PDPK1, CASC3, CYTH2, CYP7A1, PLS1, TMED2, FHAD1, TTK, CNOT6L, CDH1, NUP205, SERPINF1, EPHX4, MGST1, DCP1B, CLASP2, ITPR1, KCNC2, HIKESHI, YWHAH, EXOSC3, SH3BP4, LY96, FOXC1, BCCIP, AVPR1B, LIM2, GNG3, TCN1, CHORDC1, RXFP3, CTSH, ELOVL1, AKAP8L, KREMEN2, CFTR, CWC22, MACROH2A1, MAP2K2, BABAM1, MAGEC2, RAB11FIP3, USF2, GTSE1, TMOD1, MYD88, ZRANB1, RPS4Y2, TSPYL2, SH2D1A, NLRP8, ATP6V0A1, FZD1, OSBPL6, AQP2, LGALS9, BOC, MAP9, CD80, ATXN7, ZSCAN10, NT5C2, TSHR, CALML4, NEK7, MYO5A, OR6B2, PF4V1, MAP4, PRDX1, USP47, GNG8, MARVELD3, FGF23, FGF20, RPS19, DPYSL3, HDAC5, TIA1, ST20-MTHFS, PODNL1, TPP1, RFTN1, RPA3, RPS3, WDR46, DCP2, DDX21, DHX33, DAXX, PIP4K2B, EXPH5, MRPS16, CDH2, NKD1, MAP3K7, EGR1, NKX2-5, NPAS2, BNIP2, TANK, INPP5K, RXRB, FZD2, HSF1, COX7A2L, XKR8, DRD1, INPP5D, ELN, ATP5MF, MRGPRE, VPS36, SLCO1B3, MYB, TRIM28, RSU1, RNF5, MDN1, FOXO1, BANF1, CYP27A1, EGFR, NDUFB1, BMPR2, SMAD3, RORC, MIOS, GSTP1, SNIP1, CLSPN, MBOAT2, SCN9A, ALOX12, ELANE, CGGBP1, CTTN, MUTYH, TMEM108, TFE3, RNF8, SGPL1, AMER2, EFCAB7, EPHX2, PRR9, RET, LFNG, SLC38A9, OR4N5, CAMP, TNFSF14, ATOH8, GALP, SLC6A19, NFS1, ZNF268, MAP1LC3A, STRA6, HERC6, EVC2, GPR183, FA2H, PTEN, NHEJ1, ACSS1, ANGEL2, ILK, DZIP1, RORB, GRB10, DDX28, GDF3, LPO, TMEM117, NEDD8, SLC6A9, IDH1, POLR2A, NEDD4L, CXCL16, TNNC2, STAT5B, SNRNP70, DDO, SHH, MAPK8, WHAMM, GBP2, CAPN2, SMAD4, HEY1, GAL3ST3, S1PR3, KCND2, PAQR5, CAT, PPIP5K2, DDX3X, PRKAA1, DGCR8, CDKL5, PTGER4, HK3, PHLDB2, FNBP1L, NUDT21, USP43, TYMS, TCOF1, ADCY6, SLCO2A1, MST1R, CHST15, PDCD11, CCDC85B, ZC3HAV1, HLA-DQA2, SAMD15, CD36, XRCC4, POLR2K, NR4A3, FGF13, WDR5, NUDT4, ALG8, NT5M, PNN, APP, SF3B5, CST2, AKAP9, IPO4, OMP, POLR2D, IDS, DHRSX, RICTOR, USH1C, FAM162A, TEX19, AKT1, NDUFA13, SMPD3, MIER2, KCNE2, SYT14, GPR65, GPAM, CEP295, AHCYL1, OPHN1, PRDX5, SELE, TBC1D14, SLC8A1, MTHFD1L, GNG7, TNF, EFTUD2, AREG, IL12B, CREB3L1, ACSF3, GUCA1A, FRAT2, ADRA1A, ADCY4, HSPA1B, RAB4B, FRK, UIMC1, PSMA6, PROK2, SYT1, PSMD5, E2F3, NUAK1, CRKL, SLCO2B1, ARPC3, CCNL1, HINT1, TWF1, TBC1D16, LPAR1, TNFSF18, PDLIM5, CCL21, ISG15, TNKS, CRIPTO, ITGAM, GSTK1, AZIN2, SDC2, RPLP0, PTGDS, A4GNT, ATP6V0B, PPT1, ATP6V0C, BMF, GRM5, RAB21, SNCA, SLC22A15, CWC27, ATP6V1F, MEF2C, DLC1, MEGF8, VTI1B, PDGFC, PRMT3, WNT7A, CALHM1, CDH4, RASSF1, PID1, WNT4, APOL2, FAS, PRKN, CHAC1, IGBP1, RAB23, FZR1, GATA1, VPS4B, NIPAL2, MDGA1, MUC4, TNC, SOCS4, NUP160, GATA4, ROCK1, SLC16A10, SART3, JUP, NDUFB11, RNF4, BTG2, VPS4A, NXF2, WNT10B, PON2, STOM, DSP, ERBIN, KHSRP, CDH5, PARK7, GPS1, SLBP, DVL2, LPL, FADS2, MTMR9, LONRF3, MT-CO1, PPP1CC, CEP70, FRMD5, SMAD5, ANTXR2, ID4, GGT5, PDGFB, IDE, FGF22, MAP3K5, MRPL9, GPC3, CD8A, SCN5A, ALOX15B, RHBDF2, ST3GAL2, FZD9, SLC9A2, PGF, ORC6, XBP1, TUBG1, ADCY7, BMP10, GJA5, ABCA1, PSMD3, STAT5A, CASR, PC, ATP5F1A, NUMBL, TTN, EDNRA, NLGN1, ACAT2, PTPRK, IGFBP4, UBE2L3, MAP4K5, IDH3A, BCAS3, ATP6V1G1, POLD4, CRTC2, CA1, PURA, PTK6, RMDN3, SDC3, PER2, PIAS1, E2F1, IL2RG, WNT1, SMN1, PDCD4, CLN6, CETN2, ABCB9, TTYH3, AGAP3, IFITM1, ARFIP2, C5AR2, HERC5, TKFC, MMUT, RPL39, SUMO3, VTI1A, CYP26B1, S100A10, ENPP3, RPS27A, TULP1, ADCY9, UBE2D2, GTF2E2, TBC1D17, AKAP6, RGPD4, CHP2, TOMM22, LSM10, IFNL1, FBXO45, CHST1, GIT1, MUC1, B3GALT1, NPBWR1, SLIT2, RPL17, ATP5IF1, ASCL1, DMPK, ZNF366, ATP6V1E2, SGPP1, MAP1A, ATP8B4, SH3BP5, ERBB4, GSK3B, EME2, PSMD6, ITGA2B, PLTP, CDH9, ADCY3, CHMP6, FLCN, EGR2, PSMD4, IGSF22, PLK4, PARP1, SCN2A, MAPKBP1, SRSF1, TEFM, IFI16, CD86, TRPM1, PPP3CC, HNRNPU, INSR, RAB27B, MAF, EME1, AKT2, NLRP7, NDUFV3, TBX20, EIF5, SELENOS, PCK2, NFKB1, ARHGEF11, CEP97, ZNHIT1, CACNG8, RBM4B, ATP1A3, PNP, EXOSC5, RHBDL3, PTPRE, TKTL1, MBNL1, SRP14, PMPCB, AKT3, ZFYVE1, PAK3, ATP1A2, NUP155, NPPB, RUVBL2, CSN1S1, CALML3, PLAUR, TCF7L2, RRAS2, TPST1, PGM2, NT5E, LGALS3, FSD1, TRIM21, IRAK1, ATP5PF, ARHGAP35, PAK5, MPZ, MC2R, NKD2, C1QBP, CSPG4, BRCA2, FCN3, AP3S2, CLU, TAF1B, XDH, AP3M1, PLD2, TAF3, RPL27A, MYC, AMER1, MYL12B, NRAS, UCP3, SNX33, BAAT, IFT27, DARS2, SMAD1, ACSBG1, EPAS1, DOC2B, EFR3B, CCBE1, BBC3, TP63, CLASP1, BCL11A, VPS16, POU6F2, PALM, SULT2B1, ALG1, DCLRE1B, FLRT2, ERBB3, TOMM70, KIF17, TEAD4, APIP, NLRP2, H4C12, LEF1, TGFA, IRS2, PCSK9, FUT2, FARP2, ABCB6, CHD5, ID2, TBL1X, DLG5, NLRP6, HOXB9, PIK3R2, P2RX7, BACH2, HECTD1, RAB28, ABAT, RAC2, MAP3K20, IFNL3, TIPE3, DBI, AQP3, GK5, PLA2G3, CD14, NXF1, GPC6, TAF9B, MSX1, RAB40C, ANKLE2, GOLGA4, VLDLR, PIGZ, ICAM1, ING4, COX6A1, ADAD1, STK36, JAK3, MICB, AQP1, STAT1, TMEM129, NYAP2, MTMR6, UBA7, MLC1, MT1HL1, CCT2, ZNF148, HJURP, UBTF, LARP1, CXCL2, ABO, PACSIN1, MAGEA2, C3, AEN, GPER1, CCL5, TEKT2, HTR2B, FIGNL1, TRAF2, PLA2G4A, BCL2L10, CFL2, RPA1, DVL3, CMKLR1, RAPGEF1, TRPM2, SFRP1, CCND3, RBPJ, ARFIP1, PGM1, UROD, LEO1, ALOX12B, ABL1, STX16, RPL14, STC1, HYAL2, FZD7, SLC25A1, JAG2, STX12, SH2B1, CRABP2, DHX9, MTHFR, CLN3, CASP8, GDF5, CSF2, SLC16A5, SLC7A3, MRGBP, ESR1, FYB1, NUP188, ARSB, SEMA6A, ATP6AP1, FZD4, CCR7, CHMP1A, COA8, RBM15B, PSMB11, SASH1, SLC2A4, MTA2, ETFRF1, CTNNB1, ST8SIA6, DRD2, GAS2L1, FGF10, PLA2G4E, TWF2, ADD2, OAZ3, H1-8, SMAD7, CRB2, RAD17, CARD11, OCM2, POPDC1, SMC3, PPP3R1, CASP2, HSPD1, ALAD, MPV17L2, N4BP1, PSMD8, ATF6B, CITED1, FGA, NOS1, PROC, PROK1, PPWD1, CFB, GPC5, FYN, KEAP1, C1QTNF3, CDKN2AIP, ZDHHC15, WDR18, CARS1, GRIP1, GOT1, PDHB, OLAH, MAP3K6, FHIT, WFS1, HMOX1, SGTA, HLA-DRB4, ATRX, ATP7A, SOX9, FADD, RIPK2, FLRT1, NLRC3, CSF1, IGF1, SULT4A1, NDFIP1, PDGFD, STX6, RREB1, LGMN, ATP2C1, BAIAP2L1, LAMP2, ITCH, ADIPOQ, ASMT, EXOSC2, AMOT, HNRNPR, FGF2, TEKT5, ARAF, PPP6R1, RIMS4, VPS35, PRKCB, FPR1, RB1, CREB3L2, OSBPL2, COL2A1, UGGT1, PPARGC1A, PRKCG, ARRB2, GATA6, GDF2, EFL1, SESN2, SLC2A1, GABRA1, RABGAP1, PARL, NUSAP1, RPL41, CBLC, TM7SF3, PLA2G4C, CDH6, STAG1, ANKRD1, TGIF1, PTPN22, MYL10, MAP2K7, VAMP8, CD8B, ENPP1, CH25H, ACAA1, RTEL1, UBASH3B, BMP4, CSPP1, HMBOX1, FLVCR1, CDC23, MEN1, TRAF6, GOLGA7, HOXA5, SGMS1, PLK3, IL17RB, UCHL1, TMEM119, FOXM1, STX4, THY1, PDIA3, CCR6, F2R, DDX1, NLGN2, ELAPOR1, DROSHA, SOD2, LCLAT1, TOPBP1, CAMK1D, SMARCC1, MUSK, TBXA2R, USP1, HAS1, SPRED1, CSF3, PACSIN3, ETS1, KMT5B, PARD6G, SLC22A14, ERI1, IRAK3, IKBKE, CD300LF, SGCG, CLCNKB, ADCY2, MORC3, TNFAIP3, VPS41, NUP88, OPN3, GALC, TBX1, MAP2K3, TPPP, ARV1, SLA2, CYP1B1, L3MBTL1, ACACA, MAP1LC3B, DCAF1, PRKAR2B, SRGAP2C, BDKRB2, FDFT1, FBN1, SPTY2D1, ETFB, FNIP1, PSMB8, RAD54L, PARD3, SCN1B, POLR2F, TP73, CALCB, DPYSL2, VNN1, GADD45A, SLC67A1, NOD2, MIS12, BMAL1, ADRB2, SMPD1, SERPINE1, PLN, SNED1, EXOSC10, TERF2, GLI1, ROCK2, ZFP36, STXBP4, EBI3, MPST, CLP1, DUSP10, SIRPB1, UGT2A2, LONRF2, WRN, DERL1, NPM2, SMCHD1, BPTF, GABRR2, GNG4, IFNB1, HSD17B1, LAMP3, COG3, CLVS1, NOLC1, AKR1C3, ATF6, LRP6, EIF4G1, DHX34, HOXA11, GALNT10, CCND2, ERBB2, PRKD1, MAP2K1, CD79A, CREBL2, CSNK1D, KCNH2, CASP9, ERLIN1, ATP1A1, RELN, TRAF1, MTOR, SPAST, BCL2L11, NEU2, CREBBP, CDKN1A, WNT2, F2, HBS1L, IARS2, CDKL3, CHTOP, SH3PXD2B, RBPMS, TPM1, PGAM1, MEIOC, MVB12A, BAG6, TMEM50B, PGAP1, BOK, CREB3L3, ADCY5, PSMB10, BMI1, ANP32A, PTK2, OR10J5, ZNF385D, WNT8A, CDH3, CNTRL, MRPS2, D2HGDH, SHMT2, RAE1, EPHB3, ZFP36L1, CAPN3, ACER3, CACNG3, CCT8, LRP8, SIRPA, VPS54, VASP, ADAT2, TIMM23B, BLM, MT-ATP6, PIP4K2C, NOG, NUP85, RUVBL1, UBQLN2, ITGB2, CLIC2, RBBP4, NUP43, GPATCH2, IL9R, MPO, USP30

Column: DataSheet_1.xlsx-Supplementary_file_1-Unnamed_34
Caption: R-packages limma (28) and clusterProfiler (29) respectively. The gene set libraries for GSEA ( **Supplementary File 1**)  Gene set library for GSEA  Click here for additional data file
Genes (1235): OR2K2, CAMK2N1, GLTP, IGF2BP1, SLC7A14, TNF, DENND2A, PSMD6, SPN, ZC3H12A, SNX9, PLXND1, CCAR2, RRH, BNIP3, LCE1B, VTN, GPC1, SLC22A16, SULF2, SLC22A17, RCC2, MICU2, PDPN, PDZD11, FZD5, TSLP, IRF8, PIK3C2B, MRPS17, ALOX15B, FSD1, AKT3, PRKN, ABCA1, BAK1, FZR1, WNT7A, RAB11FIP4, DUSP28, RASGRP4, SFRP1, GPER1, KIF5A, PPIAL4A, CLDN1, TJAP1, HMOX1, GADD45B, DNAAF11, IKBKG, NIBAN1, DDR2, DDX41, MARVELD2, FZD4, KLF4, SOX17, MAP3K5, TAF9B, ELOVL4, CEP250, ARPC4, RUNX1, NTHL1, HMGB1, WNT1, NTF4, GABRA6, AGR2, UBXN2B, FLRT3, GPAT2, AMIGO1, SCN2A, GPATCH2, NHERF1, PPP1R14A, RREB1, APPL1, UCP1, CCT7, MIER1, NLRP8, EGFR, HIBCH, FGF20, PABPC1, CHST3, GNG7, SFN, ATF6, KDELR1, PGM2, SLC22A13, USP51, HHEX, PLK3, GNG8, ATP6V1B2, TSPYL2, BCL10, PGK1, TRDMT1, DLL1, PRKDC, CDC26, PGS1, WNT4, CCL4, RFFL, APOE, SOCS5, STAU1, FBLN1, MEIOSIN, EXOSC4, MYC, FCHO2, PELI3, IFNL2, SCN11A, MYH14, NT5C, TP53INP2, STK3, S100A11, TCF7L1, DDRGK1, BRCA2, NDNF, IFI6, ALG2, RAB29, ASCL2, PLD1, FOXC1, CRAT, ABCB4, RBBP8, SRSF2, GSTK1, ERLEC1, MT-ND3, STAT6, CHAMP1, CBLC, FZD7, MEF2D, KCNMB2, MC2R, PCSK9, CD86, SERPINF1, KCNJ2, RIMS1, WRN, CCR7, CENPA, F2R, CCL5, DBNL, ST3GAL2, EXO1, METTL3, SMO, ID4, WDR70, ADCY9, PCP4L1, ACSF2, SLC30A1, SCN3A, CREB1, GRAP, CLIC4, DBI, PTK2, CDH5, GJB3, SLC1A1, LCAT, ABR, PSMA7, PLEKHG5, MBD5, RAET1G, HAS2, NLE1, ALDH9A1, LCLAT1, GRM5, ALOXE3, SLC41A1, SLC39A4, RHBDF1, LAMP1, POLR2E, GDF9, GPC4, SOX4, UBC, ZNF263, PREX2, WLS, PRKACB, CTLA4, VPS4B, WDR5B, POM121C, ATP6V0A1, EBP, ST3GAL6, CH25H, ABRAXAS1, SHMT1, RFTN2, INHBA, NXF3, RPS4Y2, APOBEC3F, RILP, BMP10, MECOM, DGKZ, FGF12, RBPJ, SLC38A9, CEP290, NLRP5, MYO1C, RUVBL1, PLSCR1, ADGRG1, DVL1, ADD1, ADORA3, XRCC5, MYL6B, AP3M1, PIF1, PDIA4, ARPC1B, MAN2C1, MAL2, TFE3, TLR4, NTSR1, NOMO2, ATP4B, PARL, TYMS, HSD17B1, SKIC8, C3AR1, MFN2, NODAL, CA4, CFB, WNT2, PSKH1, VASP, RAB6B, SRGAP2B, RIPK2, DRD2, TNNI3, RAB6A, AMER1, PLK5, TRIM5, HENMT1, PRKD2, SNX6, JAG1, KLF10, ISG15, CAPN1, LTF, NKAIN2, FADS1, FUNDC2, SREBF2, FKBP1A, SCAI, ERCC6, MAVS, ADCY3, VPS13D, ACP6, RBBP4, TGFB1I1, OPN1MW2, TM9SF4, ITGAV, CHAC2, IRS4, KLHL12, CCN2, SLC5A5, TOPORS, DMD, APOL1, CXCL2, ATP6V1E2, ACER2, MIEN1, TFG, ARNT2, FGA, PCNT, EIF4EBP1, NPVF, LDLR, PARK7, BARD1, INSR, ATP6V1C1, CLSPN, CSF2, CDH3, ADCY6, AAAS, GRIN2B, SERPING1, PARD3, KIF11, PCK1, ST3GAL1, SESN3, SELP, B4GALNT1, PNKP, DHX34, NUP88, STAT1, PPP1R2B, C9, UGT1A9, NDUFB6, UBASH3B, FOXO1, KAT7, AR, TDG, BRAT1, ZDHHC5, KCNG2, ARRB1, ST14, ASGR2, SLC22A23, CAST, SOX18, MYB, PRKX, ADRA2C, CD3D, AKAP9, MED13, NR3C2, ADRB2, EXPH5, PDIA3, TSPAN33, ZNF385C, NPAS4, OTUD7A, TANK, MARVELD3, IFIH1, MDH2, MACROH2A1, TIMM10, GMPPA, UBASH3A, ZNF473, IKZF1, PIP4K2C, IFNL4, MAGEC2, CIT, CDH4, PDE11A, BLOC1S4, CBFA2T3, TDRD9, PPM1E, KLF15, HEY2, APH1B, LIMD1, EXOSC6, CHORDC1, MAGEA1, MICALL1, ERCC2, GNPAT, MAGOH, POLN, SLC16A6, TTN, GEMIN2, XRCC4, BTRC, PAK2, ALDH3A2, RPL19, IL12RB2, STX12, AURKB, SH2D2A, KIF14, CCL15, SLC34A3, SP100, ABHD2, TAX1BP3, NUP153, MIF, RELB, EXOSC3, TTC21B, RBM5, SPARCL1, PNN, TBK1, PIK3CG, BAIAP2L1, LAMC3, CR2, NWD2, MPDU1, TMEM70, STK24, RNF6, DLAT, PPARGC1A, SETD2, NKX2-1, ERI2, SNX12, PMS2, CHEK1, NLRP9, SGTA, BMAL1, TBX20, AHR, TARS3, GLS, SCCPDH, RPA1, SMAD2, VWC2, CARNMT1, HOXA9, RRP36, ADCY7, GALNT10, PRKAR2B, EHD1, ATP6V1C2, EIF4G1, WASF2, GNB1, TNFSF15, AFAP1L2, SC5D, SERPINE1, CREBBP, RAB10, TNFRSF10B, IL12B, LRP2, MAPK7, PSMD1, DOLK, RPS27A, SOCS1, PKD2, OSBPL3, PLK2, ERBB4, SOCS2, ARAF, PRKACA, EHHADH, UQCR11, CPAMD8, TREM2, HNRNPR, MYOC, IFNL1, WWOX, MAP2K2, COL6A1, GSTP1, XBP1, AKR1C4, CNOT12, PIP4K2A, TAF1L, DDB2, RPL23A, ATP12A, RIOK1, HLA-A, E2F4, LPCAT2, CYGB, BCL2L1, MT1HL1, B2M, ECT2, COG7, CRYAA, LRRTM1, ROCK2, THBD, RHBDL2, CCL19, PROK2, OPN3, AP2S1, OGG1, PLAAT3, FSTL3, CAPN3, PLA2G4D, CMTR2, ABL1, DUSP6, IL12RB1, ELL3, SPTLC1, CACNG4, JADE1, EYA1, TOR1AIP2, VEZF1, PRR5L, TRAF3, USP6NL, GPR35, MYL12A, MEF2C, FGF1, IL17RE, NUP107, NGFR, RPS2, E2F1, PPWD1, STX18, MTMR7, VPS11, PRKCB, WFIKKN2, ZFP36L2, WNT3A, PLA2G4B, GPN3, PKD1, ABCD3, TNFSF4, APCDD1, PABPN1, SKIL, SLC8A1, ARHGAP18, E2F8, HLA-DQA1, XPA, SH3BP1, LRRK2, ARPC3, POLR2L, TBC1D17, CLU, CSNK1E, CDKN1A, DAXX, TERT, E2F2, SMAD4, TCF7L2, LEFTY1, EPS8, PMPCA, CDH1, NLRC4, BCAM, PRKD3, PRKCQ, FTCD, SLC6A14, FNIP1, RPS6KB2, NOP16, NPHP3, ALOX15, SCARF1, LRRTM3, LRRC46, BLOC1S1, TRAF1, NTRK1, SOCS6, B4GALNT2, ALOX12, PTH1R, DRD4, ITGA6, AKT1, ARV1, MBIP, SPON1, ACACB, RPS3, LMOD2, TBCD, IFI16, SIT1, MRPL27, NLRP3, FCER1G, COG3, UCP3, GEMIN4, MBD4, PSMB11, GRB2, UBE2D3, CITED2, ADCY4, SREBF1, AGPAT4, RNF5, TOB1, TOB2, ILK, S100A12, STAT5A, MT-CO1, DAG1, ATRX, NPC1L1, PPFIA1, CST4, TIMM44, C1QBP, PAK1, MYH11, HAMP, CLASP1, ERBB3, GTPBP1, PAK4, LATS1, IRAK3, EGR3, NIFK, GSTT1, NOG, OPHN1, EFNB2, SYDE1, PMM1, RPL17, APOB, NTNG2, TRPM4, PLD2, ROBO2, ASAH1, NUP160, VPS53, TINF2, TBX2, ADIPOQ, HABP4, AADAT, NUP188, POLD1, PLK1, DAB2IP, GPAT4, IL1RAPL1, PPCS, FUT7, PSMD4, DUSP10, ATIC, IL9R, ALKAL1, SH3YL1, GNE, RASD1, PPP1R1A, FGF18, DCN, RNF19B, MRPL21, WWTR1, NTRK3, BBS7, GALNT15, EXOSC9, HES1, SLX4, ANTXR1, GUSB, RS1, PSMD5, FPR2, WTAP, SMAD7, TUBB3, ZIC3, RIPK1, NDRG2, RAD50, BLK, PAK5, VPS39, INS, ARNT, SKP1, VASH1, SNRPD1, SYMPK, DYM, OMG, ATRAID, ALDH5A1, TEKT3, MAP2K4, NUP62, HTR2B, ROBO1, LONP1, DPP4, PHACTR4, ANKRD54, GRK7, CARD16, TOMT, RPRD1B, DDX11, ATF1, PARD6A, HSP90B1, MARK4, SNRPD3, OR4N4, HSD17B2, FANCA, STRA6, RPL14, GLRX, PGM1, PRKCD, GADL1, ANKRD1, ELL2, NCKAP1L, H4C4, ADRA2B, DPYSL3, SLIT2, ARF1, HSPA14, RAB4B, EVI5, HES5, RND2, TMSB4X, INPP5D, SLK, FFAR3, NIPBL, ABRA, BABAM2, LPAR3, VARS1, BNIP1, ZNF267, KIT, HCFC1, RAD51AP1, GDF2, NUDT13, MAP1LC3B, PRKAR2A, FLT3LG, MVK, STX3, RBM4, PRKCI, PWP2, CTSG, GYG2, NOD2, HGF, MAGEA2, GBP4, MEGF8, CREB3L1, THY1, EPHB3, RBM8A, TGFA, BMPR1A, NXF2, EPHB2, RXRA, SPTBN4, CCND3, OSBPL5, CSF1, EFNB3, MLLT11, CREB3L2, FZD1, SHOC2, SPHK1, ARHGAP12, VPS36, SETX, MAPK3, RWDD3, SH3BP4, SPTSSB, NELL1, ADCY5, KDR, ANK2, NDUFA10, RNF115, RANBP2, HK2, RSPO1, RAMP1, DHFR, ENO1, HSD17B7, NOCT, SYK, RAB23, SPANXB1, RALB, CD302, IGF1, NOS3, CFTR, KEAP1, PIK3R1, POLE, OXTR, SNRNP70, VPS35, PSMD9, SLC27A1, B3GALT2, KIF22, BTD, APAF1, ERICH1, BCL2A1, PNOC, LGALS9, IRAK2, PKD1L3, CDH2, TNFSF13B, AKAP17A, NFKB1, IDH2, DOC2A, SCN5A, SLC25A20, MT2A, TNFSF18, MINPP1, GRK3, NPS, UCHL1, NUP42, PRKCH, ARL6, NEBL, PTPN22, H3C15, IL22, NCK2, CCNH, SRGAP2, NELFCD, KCTD21, CDC23, SLAMF6, RDH10, HERC5, MME, KIF13B, CD80, CRTC2, CXCL1, LAMP2, KCNN2, SLC9A1, B3GNT6, MAGEA3, PLPP4, ATP5F1B, TRIM27, FTSJ1, KRIT1, CD36, MYO5A, GATA2, NCSTN, ATAD2B, BID, TWSG1, TPR, CDC27, PPP3CB, WNT6, GATA1, TMEM67, CLCNKA, ICAM5, ATP6V1G2, STX11, SERPINF2, GADD45G, NYAP2, ATP1A2, IDH3B, FOXO3, ACACA, TMEM120A, DDR1, ERLIN2, CFC1B, NEDD8, MYH6, SF3B6, POM121L12, RXRB, PLA2G5, WNT3, PTPRJ, CD14, USF1, CYP27B1, APOC3, RAE1, FZD10, RPS21, ERBB2, PRKCG, CCR5, RNF216, FANCC, CHEK2, ALOX12B, TMOD4, CHAC1, HLA-E, OR7D2, SRGAP2C, ADCY8, EIF4E, LY96, STX4, XDH, NFE2, MTOR, PTPN6, S1PR5, SNX27, FGFR1, SLC11A2, ABHD4, TIMP1, ZBTB1, MAP3K6, TBC1D14, SNX25, NTRK2, POLG2, MMS19, SYT4, PRKCZ, RALA, ST20-MTHFS, TBL1Y, TBXA2R, JUNB, D2HGDH, RAB11FIP3, EFR3A, MAP1LC3C, EMD, WARS2, ANO10, CTSE, UBE2L3, SNCA, ACSM5, PIGW, PMEPA1, CLVS2, TP73, CLASP2, CCND1, MRPL36, PPP1R2, TRPM2, GRPEL1, CD34, FGD2, ELOVL2, QPCT, AVPR2, LGALS3, NKX3-1, HCK, UBE2D1, SESN2, HDAC9, ADD3, VAMP7, BCL2L11, NPM1, LRP8, ORC4, HLA-DRB3, PPARD, RBBP7, HIF1A, NKX2-5, ENO2, JAK3, CSNK1D, HFE, NIPAL3, CPA2, TNFRSF18, ATP1A1, FGF2, MTMR6, CIB1, PSMB10, GATA4, OXA1L, PSMD3, POLR2H, CNOT9, BSG, PARD6G, NDUFV2, CTSH, SHH, TPO, CFL1, AURKC, PPP1R10, PIP4K2B, PLA2G4E, MYD88, GRB14, DUSP19, LFNG, MAP1B, HLCS, AKT2, OVOL2, SLC38A1, PAM16, SVBP, TSFM, FOXM1, BIN1, SCEL, CASP3, ASCL1, F2, TPM1, NEU3, INCA1, ITPR1, RAD54B, BLM, AVPR1A, MBNL2, MAP3K7, GPLD1, FIBP, UHRF1, TIRAP, PMM2, SQLE, ARHGAP35, SIX3, LHX1, CCND2, PPAT, SPARC, CUL3, TRPC4, PTGES, DPAGT1, UCHL3, CPB2, FUT4, NUP85, MAX, LRP5, GADD45A, CHCHD3, CKAP2, ARRB2, MAP2K5, CSNK2B, MYH10, APBB1, CCT5, IL20RB, LEFTY2, ASB11, MRPL3, PYURF, PSMD8, TRIM22, KLK5, ACADSB, LAMC1, AQP1, CPLANE2, NPLOC4, KIF5B, EZH2, CIB2, INPP4B, LMAN2, LMAN2L, EXOSC2, FA2H, SCN7A, ROMO1, PYCARD, ARFRP1, DCTN1, MECP2, NPSR1, APOC2, TRH, TNFSF12, METTL21C, PLA2G4C, ATP5F1D, SURF1, PRKCA, KCNJ1, RAC1, TRIM8, PTPA, HEXA, RGS4, ANKRD11, COX17, COL14A1, VPS4A, WNT11, AURKA, DLG4, DNTTIP2, GATA3, NEDD4L, PCID2, CYP26B1, PSMD7, DRD1, TRIM6, CD79B, JUND, FYN, UBE2Q2, PREX1, CRYAB, STK11, HSPD1, SLC6A6, CXCL17, PSMD2, IFT25, TTYH1, ADAM9, JADE2, TNFSF11, SULT2B1, NRAS, GTF2H1, TCOF1, CNTF, SOX2, LARS1, SOCS4, SLC4A4, ZC3H7A, SYT9, EMG1, SULT1A4, LRSAM1, SGCD, CASP1, IFNB1, AZI2, TNNC1, CASP8, DDX3Y, RPS4Y1, ADARB1, CACNG3, SLBP, STK25, NOLC1, LHCGR, FFAR4, CYP1B1, XYLT1
